Source: Rummagene, which extracts columns of genes from supplementary tables. Genes are given as human symbols even where the study used another organism, and not in the table's order.

Genes (34): AKT1 ATM ATR BCL2A1 BIRC3 BUB1 CCNA2 CCNB1 CCNE1 CCNE2 CDC20 CDC7 CDK1 CDK6 CDKN1A CHUK CXCL2 CXCL8 DBF4 IRAK4 MALT1 MCM6 MDM2 ORC1 RBL1 RELA SMC1B SMC3 STAG2 TLR4 TNFRSF11A TP53 TRAF1 TTK
Column: Supplementary_Data2.pdf-0-Gene_name
Caption: research resource identifiers (RRIDs), catalogue numbers and dilutions of the antibodies are presented in **Table SI**  Supporting Data

Genes (11): AKT1 ELK1 HDAC5 HDAC8 IKBKG NFKB2 NFKBIA PLCG1 RELA RPS6KA5 SYK
Column: Supplementary_Data2.pdf-1-Gene_symbol
Caption: research resource identifiers (RRIDs), catalogue numbers and dilutions of the antibodies are presented in **Table SI**  Supporting Data

Paper: PMC10308493
